Paper: PMC12461113
Source: Rummagene, which extracts columns of genes from supplementary tables. Genes are given as human symbols even where the study used another organism, and not in the table's order.

Column: HEM3-9-e70217-s002.xlsx-Table_S2-Model_1_top_50_genes_GP9
Genes (48): LEPROT DMAP1 TNPO2 EIF3A NRAS ESAM NAA35 ARL8B CMPK2 RPL7L1 VPS35L ZNF394 MRPL45 RNF139 HNRNPH2 RBM8A SF1 PIK3R2 LY6G6F LIMK2 GP6 TXNL1 MSN IARS2 NARS1 CD68 APOBEC3F PNPLA8 MTURN ELP3 EIF4G2 TUBA4A NOP14 FUT8 ZNF746 TMEM69 OSTF1 GNAZ ADIPOR2 MTMR6 PTGS1 PDGFB POM121 GJA4 PPBP XRCC5 COMMD3-BMI1 TAF9B

Column: HEM3-9-e70217-s002.xlsx-Table_S2-Model_2_top_50_genes_GP9
Genes (41): FDXR MARCKS ASAP3 SV2A SSBP3 ALOX5AP ZNF736 PLIN3 NHLRC1 GGT1 SECTM1 ARMC9 MAP3K15 SEMA3E SLC5A12 ALDH1A1 ADM2 ZNF732 SCGN COL4A5 TUBB2B HSPA1A ZIK1 TUBB4A DENND5B ENAH NR5A1 STING1 FDFT1 FCGRT ZDHHC14 GPR132 BRINP3 AREL1 PLN AGPAT4 RCAN1 ADAMTS14 SLC39A7 SIPA1L1 BCL9

Column: HEM3-9-e70217-s002.xlsx-Table_S2-Model_3_top_50_genes_GP9
Genes (46): RIN2 RBM20 GHR MAGEA1 TMEM204 SSR2 JAZF1 CERS4 SIMC1 AIF1L HM13 MGAT5 PRSS16 GLCCI1 GCOM1 MVB12B AVPR1A DPF3 ERP29 CTTNBP2NL ARHGAP5 E2F3 RAB31 BEX4 GUSB AACS ADGRA2 GP9 EPB41L4A FRMD3 TSPYL1 PLEKHA6 CAPZA2 SLC30A3 PLPP6 HEXB SLC1A4 AKAP13 H2BC7 DSTYK BUB1 TSPAN18 PELI2 CALB2 KDR ARL15

Column: HEM3-9-e70217-s002.xlsx-Table_S2-Model_4_top_50_genes_GP9
Genes (46): SRSF8 CA3 MRPL42 TGM2 ATF6B RIN1 SFXN2 ZFP3 RNF215 SLCO4A1 CHRNE TMEM248 ZNF467 TCF15 CDH19 ZNF630 NT5DC2 APBA2 COLGALT1 GLB1 CYYR1 SIRPA PAX8 MPHOSPH8 MMP17 IFRD1 CEP131 TSLIG3B PCSK1N LMTK1 HPDL BCAM ODC1 NT5DC3 EFEMP2 LDHA TRAPPC2 PRSS21 ECEL1 GNG7 ANK3 RTN3 S100A1 EMID1 SLC25A22 ATAD3B

Column: HEM3-9-e70217-s002.xlsx-Table_S3-Model_1_top_50_genes_IKZF5
Genes (46): TPM4 MTURN ZCCHC8 MCU VWF PSMC2 TPM3 SCAMP2 YY1AP1 TKT MYH9 HPSE NOA1 GFI1B TREML1 LETMD1 VASP LUC7L2 WBP1L CD68 ACTB STX1A PSMA3 GPR183 CALM3 KALRN COQ10B ACTN1 GNAZ LEFTY1 NRGN STARD3NL ITGB5 STK17A C1orf116 WDR1 GP6 TIMM10B RAB7A CSNK2A2 AIMP1 TMBIM6 RAMAC SNX5 CAT OSTF1

Column: HEM3-9-e70217-s002.xlsx-Table_S3-Model_2_top_50_genes_IKZF5
Genes (43): NOL3 KCTD9 PEX11B GULP1 PDE12 ZNF142 MANEA IPO13 LUZP1 EFEMP2 ITPRIP MTUS2 C22orf39 SMC5 STAG1 PLAGL2 SMG7 RBM15 ZNF236 TCEAL3 PHLPP2 UNC119 GALNS SLC25A40 ZFP3 NEDD1 ZNF433 EXD3 RNF135 ALPK3 FEM1B ARFGAP2 PPP1R9A TNS1 ZNF614 OR51E1 GLI4 HEXA PGGHG GMCL1 TMCC1 PHETA2 STK16

Column: HEM3-9-e70217-s002.xlsx-Table_S3-Model_3_top_50_genes_IKZF5
Genes (46): NCAPD2 NUP155 MCM8 FBXO5 PRPS2 SMC2 DARS2 PPM1K S100PBP MMS22L ORC1 NSD2 MAD2L1 PHTF2 MCM10 ATAD5 RNF215 TIMELESS UTP20 HDAC9 SFXN1 TMPO GINS1 EXOC6 NDC1 BRIP1 PLS1 DNAL4 CA3 MCM2 HELLS CEP76 POGLUT3 SPDL1 MTMR1 ETF1 CXCR4 LARS2 HNRNPR BUB3 MCM4 MYCN CEP85 DTL DDX46 ABTB1

Column: HEM3-9-e70217-s002.xlsx-Table_S3-Model_4_top_50_genes_IKZF5
Genes (34): DTNA PBDC1 RBMY1A1 TGM2 SLC35D2 GRAMD4 PAPLN GABRP LMF1 HTR1A PSRC1 GPSM2 SAMHD1 SLC6A11 SIRPA NDUFAF6 STK33 KIF14 CCDC183 SEL1L3 MRAS SLC22A16 CDC20 MTERF4 JAM2 LRRC10 TOMM34 ARL6IP6 FAM228B DEPDC1 ZDHHC1 CNTF FAM184B KIF20A

Column: HEM3-9-e70217-s002.xlsx-Table_S4-gene
Genes (77): RBM28 SRSF2 ERCC2 TSR1 URM1 UTP4 RBM17 PUS1 RPL10A CCT3 RPL22L1 SLIRP EBNA1BP2 SF3B3 SF3A3 RPS12 PRPF19 CTU2 NT5C3B WDR12 RPP25 FASTKD4 EIF4A1 FTSJ3 BYSL DHX15 PNO1 WDR4 CCT2 NDC1 IGF2BP1 MRM1 PABPC1 TSEN54 EXOSC2 GNL3 RAN NIP7 PELP1 PSMD3 DDX1 WDR43 GAR1 THOC6 HSPA8 DDX47 SNUPN MPHOSPH6 CCT6A GEMIN4 EMB SKIC8 ZCRB1 AAAS RPS6 QTRT2 LTV1 RRP9 CCT7 BMS1 TRMT61A HNRNPA3 MAPK11 EXOSC6 METTL1 MRM3 BOP1 HNRNPD UTP14A DHX37 SMN1 CCT5 RPP40 NOP56 POP7 NOL9 NUP210

Column: HEM3-9-e70217-s002.xlsx-Table_S5-gene
Genes (64): DSCC1 ORC1 GTSE1 ERCC6L SGO1 E2F2 KIF23 CDC6 SGO2 MCM5 CLSPN CENPE MCM2 MCM4 TMPO NEK2 CENPK BRIP1 KIF2C ESPL1 PLK4 CDC45 CDCA8 NUF2 CDC25A TOPBP1 RRM2 DHFR CEP152 GINS4 GINS2 INCENP MCM10 HMMR HJURP PPP2R1B LMNB1 NCAPH NDC80 FOXM1 CCNE2 CCNA2 EMB RBL1 TUBGCP5 ESCO2 SKA1 NDC1 FBXO5 CDK1 KNL1 MCM8 EXO1 SMC2 BRCA2 CDC7 NCAPG RFC3 SPC25 NCAPG2 SMC1A BUB1B CENPI GINS1
